Paper: PMC11166363
Gene lists read by software from the paper's tables and supplementary files (Rummagene). Names were converted to human gene symbols, whatever the organism studied; row order is not kept.

Column: ACEL-23-e14094-s001.docx-0-Gene_Name
Genes (22): TCAP, NEB, ACTN3, TNNC2, MYH1, TNNI2, ACTN4, MYL3, TPM2, TPM1, MYOM1, MYH7, OBSCN, ACTN1, ACTA1, MYH2, MYOM2, TNNC1, TNNI1, RYR1, ACTN2, MYOM3
